Paper: PMC12659769
Gene lists read by software from the paper's tables and supplementary files (Rummagene). Names were converted to human gene symbols, whatever the organism studied; row order is not kept.

Column: JEV2-14-e70181-s002.xlsx-SI_Table_1-Unnamed_2
Genes (1725): A1BG ABCA6 ABCA8 ABCB6 ABCB7 ABCB8 ABCC4 ABCD1 ABCD2 ABCD3 ABCE1 ABCF2 ABI1 ABI3 ABI3BP ABL2 ACAA1 ACACA ACACB ACAD8 ACAD9 ACADL ACADM ACADS ACAP1 ACAT1 ACBD3 ACLY ACOT1 ACOT4 ACOT9 ACOX1 ACOX3 ACSF2 ACSF3 ACSL1 ACSL3 ACSL4 ACSL5 ACSS3 ACTA1 ACTB ACTG1 ACTN1 ACTN3 ACTN4 ADA ADAM12 ADAM9 ADD1 ADD2 ADH1B ADH5 ADIRF ADPGK ADRM1 AFP AGAP1 AGAP2 AGFG1 AGL AGO3 AGPS AGTRAP AHCY AHSG AHSP AIF1 AIFM1 AIG1 AIMP1 AIMP2 AIP AKAP9 ALDH18A1 ALDH2 ALDH5A1 ALDOA ALDOB ALDOC ALG1 ALG11 ALG13 ALG2 ALG5 ALG9 AMBP AMPD3 AMT ANK1 ANK3 ANKH ANO10 ANO6 ANXA1 ANXA11 ANXA2 ANXA3 ANXA4 ANXA5 ANXA6 ANXA7 AOC3 AP1B1 AP1G1 AP1M1 AP2A1 AP2A2 AP2B1 AP2M1 AP2S1 AP3B1 AP3D1 APEX1 APLP2 APMAP APOA1 APOA2 APOA4 APOB APOBEC3H APOC1 APOC2 APOC3 APOC4 APOD APOE APOF APOH APOL1 APOL2 APOM AQP1 AQR ARAP1 ARCN1 ARF4 ARF5 ARF6 ARHGAP45 ARL14 ARL6IP5 ARL8A ARL8B ARMC2 ARMC8 ARPC2 ARPC3 ARPC4 ARPC5 ARRB1 ARRB2 ARSA ASAH1 ASCC1 ASCC3 ASPH ASPN ASXL1 ATAD2 ATG3 ATG9A ATM ATP5ME ATP5MG ATP5MK ATP5PD ATP5PF ATP5PO ATP6AP2 ATP6V0A1 ATP6V0C ATP6V1D ATP9A ATP9B ATRN ATXN10 AUP1 AZGP1 B3GALT4 BAG2 BANF1 BASP1 BAX BBS4 BCAM BCAP29 BCAP31 BCAS2 BCAT2 BCOR BDH1 BET1 BID BIN2 BLMH BLOC1S1 BLVRB BMP2K BNIP1 BOLA2 BOP1 BPHL BPI BPNT2 BRK1 BRWD1 BST1 BST2 BTAF1 BTD BTNL9 BUD31 BZW1 C19orf33 C1QA C1QB C1QBP C1QC C1R C1RL C1S C2 C2CD5 C4BPA C4BPB C5AR1 C6orf58 CAB39 CALD1 CALR CALU CAMLG CAMP CAND1 CAP1 CAPG CAPZB CASQ1 CASS4 CAV1 CAV2 CBR1 CBR3 CBR4 CCDC7 CCN6 CCNY CCS CCT6A CD101 CD109 CD14 CD151 CD177 CD180 CD2 CD209 CD2AP CD302 CD33 CD36 CD38 CD4 CD40LG CD44 CD47 CD48 CD53 CD55 CD58 CD59 CD5L CD6 CD63 CD68 CD72 CD81 CD82 CD8A CD9 CD93 CD99 CDC37 CDC42 CDH11 CDIPT CDS2 CDV3 CEMIP2 CENPU CEPT1 CERS2 CERS6 CETN2 CFB CFHR1 CFHR2 CFHR3 CFHR4 CHAD CHD5 CHERP CHID1 CHIT1 CHMP5 CHMP6 CHP1 CHPT1 CHUK CIB1 CILP CILP2 CISD1 CISD2 CISD3 CKAP4 CKAP5 CKLF CLCC1 CLCN6 CLCN7 CLGN CLIC1 CLIC2 CLIC4 CLINT1 CLMP CLN6 CLPB CLPP CLYBL CMA1 CMC1 CMC2 CMPK2 CNBP CNDP1 CNDP2 CNMD CNN2 CNP CNPY2 CNPY3 COA3 COASY COMP COMT COPA COPB1 COPB2 COPE COPG1 COPG2 COPS4 COPZ1 COQ3 COQ6 COQ7 COQ8A COQ9 CORO7 COTL1 COX17 COX20 COX5A COX5B COX6C COX7B COX7C COX8A CPEB4 CPN2 CPNE1 CPNE2 CPNE3 CPT1A CPT2 CPVL CRIP1 CRIP2 CRK CRKL CRP CRYAB CRYL1 CSE1L CSMD2 CSMD3 CSNK2B CSPG4 CSRP1 CTCFL CTSA CTSG CUL3 CUTA CWC25 CXCR2 CYB5A CYB5B CYCS CYP21A2 DAB2 DAD1 DBNL DCAF8 DCAKD DCD DCDC1 DCN DCP1A DCTN1 DCTN2 DCTN4 DCUN1D1 DCXR DDAH1 DDAH2 DDI2 DDOST DDX1 DDX17 DDX3X DDX46 DDX50 DDX6 DECR1 DEFA1 DERA DERL1 DGAT1 DGKZ DHCR7 DHRS1 DHRS4 DHRS7 DHRSX DHX15 DHX9 DKC1 DLD DLG1 DMD DNAJC19 DNM1L DNM2 DNPEP DNPH1 DOCK2 DOCK6 DOCK7 DOCK8 DPM1 DPM3 DPP4 DPP7 DTD1 DTX3L DUT DYSF E2F7 EAPP EBNA1BP2 EBP ECE1 ECH1 ECI1 ECI2 ECM1 ECPAS EDC4 EDIL3 EDRF1 EEA1 EEF1A1 EEF1B2 EEF1D EEF1G EEF2 EFEMP1 EFHD2 EGF EGFR EHD1 EHD2 EHD3 EHD4 EI24 EIF3A EIF3B EIF3D EIF3G EIF3H EIF3I EIF3K EIF3M ELAVL1 ELMO1 ELMO2 EMB EMC1 EMC10 EMC2 EMC3 EMC4 EMC6 EMC7 EMC8 EMP1 EMP3 ENPP1 ENPP4 EPB41 EPB42 EPHB4 EPS15 ERAP1 ERAP2 ERBIN ERMAP ERMP1 ERO1A ERP29 ERP44 ERVMER34-1 ESYT1 ESYT2 ETFA ETFB ETHE1 EVI2B EVPL EXOC1 EXOC2 EXOC4 EXOC5 F11R F13A1 F13B FAAH FABP4 FABP5 FADS2 FAF2 FAHD1 FAM3C FARP1 FAS FAT1 FAT2 FBLN1 FBN1 FBXO40 FBXO7 FCAR FCGBP FCHO2 FCN1 FCN2 FCN3 FERMT3 FES FETUB FGL1 FGL2 FGR FHL1 FIS1 FKBP2 FKBP3 FKBP8 FLII FLNA FLNB FLNC FLOT1 FLOT2 FMC1 FMNL1 FMNL3 FMO3 FMOD FN1 FN3K FNIP1 FOLR2 FOS FSCN1 FSIP2 FSTL1 FXR1 FYB1 G3BP1 G3BP2 G6PC3 G6PD GAA GALK1 GANAB GAR1 GATD3 GATM GBF1 GCDH GCN1 GDE1 GFM1 GFPT1 GGH GGT5 GHDC GHITM GID8 GIT2 GLIPR2 GLOD4 GLRX5 GMFG GMIP GMPPA GMPPB GNA11 GNA13 GNAI1 GNAI2 GNAI3 GNAQ GNAZ GNB1 GNL1 GNS GOLM2 GOSR1 GOSR2 GP1BA GP1BB GP9 GPAA1 GPAM GPAT3 GPC4 GPC6 GPD1L GPD2 GPNMB GPSM3 GPT GPX1 GPX3 GPX4 GPX8 GRB2 GREM1 GRHPR GRM6 GRN GRSF1 GSDMD GSTK1 GSTM2 GSTO1 GSTP1 GSX1 GTPBP4 GYS1 H1-10 H2BC12L HABP2 HACD2 HACD3 HACL2 HADHA HADHB HAGH HBB HBD HBM HCCS HCK HCLS1 HDGF HDHD3 HDHD5 HEBP1 HEBP2 HEG1 HELZ2 HEMGN HEXA HEXB HFE HGFAC HIBCH HINT1 HINT2 HIP1 HK1 HK3 HLA-DMA HLA-DPA1 HLA-DPB1 HLA-DRB3 HLA-DRB4 HLA-DRB5 HLA-F HM13 HMGB1 HMGB2 HMGB3 HMGCL HMGN2 HMOX1 HMOX2 HMX3 HNMT HNRNPC HNRNPD HNRNPF HNRNPK HNRNPL HNRNPM HNRNPU HOOK2 HPRT1 HRG HSD17B10 HSDL2 HSPA9 HSPB1 HSPB6 HTRA1 HTRA2 HTT HUWE1 HVCN1 HYDIN HYOU1 ICAM1 ICAM2 ICAM3 ICMT IDH3A IDH3B IDH3G IFI30 IFIT2 IGF1 IGF2 IGF2R IGFBP2 IGFBP3 IGK IGLL1 IGLL5 IGSF1 IGSF6 IKBIP IKBKG IL16 ILF3 ILK INF2 INHBE INTS10 IPO5 IPO7 IRAG2 IRGQ ISCA2 ISCU ISLR ISOC2 IST1 ITIH1 ITIH2 ITIH3 ITIH4 ITIH6 ITPR1 ITPR2 IVD JAGN1 JAK1 JCHAIN KANK2 KCNB2 KCNH4 KCNK9 KDSR KHK KHSRP KIF23 KIF4A KIF5B KIFAP3 KLC1 KLKB1 KMT2C KNG1 KPNB1 KRT84 KRT85 KRT86 KTN1 KYAT3 LACTB LAIR1 LAMA4 LAMA5 LAMB1 LAMB2 LAMC1 LAMP1 LAMP2 LAS1L LASP1 LAT2 LBP LBR LCAT LCK LCN2 LCP2 LDHA LDHB LDHD LEP LEPR LETM1 LGMN LIMD1 LIMS1 LIN7C LMAN1 LMAN2 LMF1 LMF2 LMNA LMNB1 LMOD2 LPA LPIN2 LPP LRBA LRCH4 LRIT1 LRMDA LRP1 LSM4 LSM5 LSP1 LST1 LTBP1 LTC4S LUM LXN LY75 LYN LYRM7 LYVE1 MAGT1 MANF MAP1S MAP2 MAP4 MARCO MASP1 MAST4 MATK MATN3 MATN4 MATR3 MAVS MBL2 MBNL1 MBOAT7 MBP MCAM MCAT MCCC1 MCCC2 MCEE MCFD2 MCM3 MCM4 MCM5 MCM6 MCM7 MCU MECR MEGF9 MEIOC MESD MEST MFAP2 MFAP4 MFAP5 MFGE8 MFN2 MGAT1 MGAT2 MGP MGST1 MGST2 MGST3 MICOS13 MICU2 MIF MIPEP MLEC MMAB MMP25 MMP8 MMP9 MMRN1 MNDA MOGS MPC1 MPC2 MPEG1 MPL MPV17 MPZL1 MRC1 MRC2 MRM1 MRPL58 MRS2 MSH2 MSH3 MT-ATP6 MT-ATP8 MT-CO1 MT-CO2 MT-CO3 MT-CYB MTARC1 MTARC2 MTCH2 MTCL2 MTDH MTMR3 MTPN MTX1 MTX2 MUCL1 MVP MX1 MX2 MXRA7 MXRA8 MYADM MYCT1 MYDGF MYG1 MYH1 MYH10 MYH11 MYH13 MYH14 MYH2 MYH7 MYH9 MYL1 MYL3 MYL4 MYL6 MYL9 MYO1A MYO1B MYO1C MYO1D MYO1F MYO1G MYO1H MYO3A MYO6 MYO9A MYO9B MYOCD MYOF MZB1 NAA40 NAGK NAMPT NBAS NCAM1 NCAM2 NCEH1 NCKAP1 NCLN NCOA2 NDRG1 NEK9 NENF NEO1 NEXN NFS1 NFU1 NFXL1 NHP2 NIBAN1 NID1 NID2 NIPA1 NIT2 NLRX1 NME1 NME2 NNMT NOMO1 NONO NOP56 NOS3 NPC2 NPHP3 NPM1 NPTN NRBP1 NRP1 NSDHL NSF NTPCR NUBP2 NUCB1 NUCB2 NUMA1 NUMB NUP37 NUTF2 OAT OBSCN ODR4 OIT3 OLA1 OLFM4 OLR1 OMD OPA1 OPA3 OPTN OR1D4 OR2A5 ORM1 OS9 OSBP OST4 OSTC OSTF1 OTC OTOF OXSM OXSR1 P2RX4 P2RY8 P4HA1 P4HB PA2G4 PABPC1 PABPC4 PADI2 PADI4 PAF1 PAFAH1B1 PAK2 PALB2 PALM PALM2AKAP2 PARD3B PARK7 PARP1 PARP4 PARP9 PARPBP PARVB PATJ PCBP1 PCBP2 PCBP3 PCCA PCCB PCM1 PCNA PDCD4 PDCD6 PDE12 PDIA3 PDIA4 PDIA5 PDIA6 PDK3 PDP1 PDPR PDS5A PDXK PEA15 PEAR1 PEBP1 PECAM1 PECR PEF1 PELP1 PEMT PEPD PER2 PEX3 PFDN1 PFDN2 PFDN4 PFDN6 PGAM1 PGAM5 PGK1 PGM1 PGM3 PGS1 PHB1 PHB2 PHF5A PHF6 PHGDH PHRF1 PI16 PIGH PIGK PIGQ PIGR PIGS PIGT PIMREG PISD PLAUR PLCD1 PLD2 PLD3 PLEC PLEK PLIN1 PLIN3 PLIN4 PLOD1 PLOD2 PLOD3 PLP2 PLPP1 PLPP3 PLRG1 PLS1 PLTP PML PMPCB PNKD PNPT1 PODXL POLR2L PON1 PON2 POSTN PPBP PPIA PPIB PPID PPIF PPIG PPM1F PPOX PPP1CA PPP1R12A PPP1R3A PPP2R1A PPT1 PRAF2 PRAM1 PRDM1 PRDX1 PRDX2 PRDX3 PRDX4 PRDX5 PRDX6 PREB PRELP PREP PREX1 PRG2 PRG3 PRG4 PRKDC PRLR PROC PROS1 PROZ PRPF19 PRPS1 PRSS2 PRSS3 PRTN3 PSMD1 PSMD2 PSMD3 PSMD4 PSMD5 PSMD6 PSMD7 PSMD9 PSME1 PSME2 PTBP1 PTCD3 PTGDS PTGES2 PTGFRN PTH2 PTK2B PTK7 PTMA PTPA PTPRA PTPRC PTPRF PTPRJ PTX3 PUF60 PURA PURB PVR PWP1 PYCR2 PYGB PYGL PYGM PYURF PZP QDPR QPCTL QSOX1 RAB10 RAB13 RAB14 RAB18 RAB1A RAB1B RAB21 RAB23 RAB2A RAB31 RAB32 RAB34 RAB35 RAB3D RAB5A RAB5B RAB5C RAB6A RAB7A RAB8A RAB8B RAB9A RABL3 RAC1 RAC2 RACK1 RAD50 RALA RALB RALY RAN RAP1A RAP1B RAP2B RASA2 RASA3 RBBP6 RBM25 RBM39 RBM43 RBM8A RCC2 RCN1 RCN2 RCN3 RDH11 RDH5 REEP5 RELL1 RELN RER1 RETN RFC5 RFT1 RFTN1 RGCC RGS11 RGS19 RHAG RHCE RHD RHOA RHOB RHOC RHOG RHOT1 RHOT2 RIDA RMDN3 RNASE3 RNF32 RNF5 RNPS1 RO60 ROCK1 ROCK2 RP2 RPGRIP1L RPL14 RPN1 RPN2 RPRD2 RRAGD RRAS RRAS2 RRBP1 RRP15 RSU1 RTCB RTN3 RTN4 RTRAF RUFY1 RUSC1 RUSC2 RYR3 S100A6 S100B S100P S1PR4 SAA1 SAA2 SAA4 SACM1L SAMM50 SAP18 SAR1A SAR1B SBF1 SBSN SCFD1 SCN2A SCO1 SCO2 SCP2 SCPEP1 SCRIB SDC2 SDF2 SDHA SDHB SEC13 SEC62 SEC63 SELENOF SELENOO SELENOP SELENOT SELL SEPTIN5 SEPTIN6 SEPTIN7 SEPTIN9 SERPINA1 SERPINA10 SERPINA3 SERPINF1 SERPINF2 SET SF3A1 SF3A2 SF3A3 SF3B1 SF3B2 SF3B3 SF3B4 SF3B5 SFPQ SFXN1 SFXN2 SFXN3 SGCD SGPL1 SGTA SHBG SIDT2 SIRPA SKP1 SLC1A4 SLC24A1 SLC25A10 SLC25A37 SLC25A6 SLC26A3 SLC30A1 SLC30A7 SLC30A9 SLC33A1 SLC44A1 SLC44A2 SLC46A1 SLC66A2 SLIRP SLIT3 SLK SLMAP SLPI SMC1A SMC2 SMC3 SMC4 SMCO3 SMIM1 SMOC1 SMOC2 SND1 SNRPD1 SNRPD2 SNRPD3 SNTB1 SNTB2 SNX12 SNX18 SNX2 SNX3 SNX5 SNX6 SNX9 SOAT1 SORBS3 SP1 SP100 SP9 SPAG1 SPAG9 SPART SPCS1 SPCS2 SPCS3 SPNS1 SPON1 SPRY4 SPTA1 SPTBN1 SQOR SRC SRGN SRP14 SRP68 SRP72 SRPK1 SRPK2 SRPRA SRPRB SRRM1 SRRM2 SRSF1 SRSF2 SRSF3 SRSF6 SRSF7 SRSF9 SSPN STAB1 STAG3 STAT1 STAT3 STBD1 STIM1 STING1 STIP1 STK10 STMN1 STMP1 STOM STRAP STT3A STT3B STX10 STX11 STX12 STX16 STX18 STX3 STX4 STX5 STX6 STX7 STX8 SULT1A1 SUMF2 SUMO2 SUMO3 SUN2 SUOX SUPT20H SURF1 SURF4 SUSD2 SVIP SYK SYMPK SYNC SYNE1 SYNE2 SYPL1 SYVN1 TACC1 TACO1 TAF3 TAOK2 TAOK3 TAP1 TAP2 TAPBP TAPT1 TBCA TBL2 TBL3 TBXAS1 TDRD7 TEAD4 TECR TET1 TEX2 TFAM TFG TFRC TGM2 THBS4 THEM6 THRB THY1 TIGD6 TIMD4 TIMM10 TIMM13 TIMM44 TIMM50 TIMM9 TIMP1 TKFC TKT TLN1 TLN2 TLR2 TLR3 TLX2 TMBIM1 TMC6 TMC8 TMCC2 TMCO1 TMED1 TMED2 TMED3 TMED4 TMED5 TMED7 TMED9 TMF1 TMOD1 TMOD3 TMUB1 TMX1 TMX2 TMX3 TMX4 TNPO1 TNS2 TNS3 TNXB TOM1 TOMM20 TOMM22 TOMM40 TOP1 TOR1A TOR2A TOR4A TPBG TPD52L2 TPM1 TPM2 TPM3 TPM4 TPP1 TPP2 TPPP3 TPT1 TRA2B TRABD TRAF7 TRAM1 TRAP1 TRARG1 TRIM28 TRIM4 TRIM5 TRIOBP TRIP10 TRIP12 TRPV2 TRRAP TSC1 TSFM TSN TSNAX TSPAN2 TSPO TSR3 TUBGCP5 TUBGCP6 TUFM TUT7 TWF2 TXNIP TXNL1 TXNRD2 TYRP1 U2AF2 UACA UAP1 UBA1 UBA7 UBE2O UBL4A UBR4 UBTF UBXN4 UFL1 UFM1 UGDH UQCC2 UQCR10 UQCR11 UQCRB UQCRC1 UQCRC2 UQCRH UQCRQ USE1 USO1 USP18 USP9X UTP18 UTP4 VAC14 VAMP2 VAMP3 VAMP7 VAMP8 VAPA VAPB VASN VASP VAT1 VAV1 VBP1 VCAM1 VCAN VCL VDAC1 VDAC2 VDAC3 VENTX VMP1 VNN2 VPS11 VPS35 VPS45 VSIG4 VSIR VSTM1 VSX2 VTA1 VTI1A VTI1B VWA8 VWC2 VWF WAS WASF2 WASF3 WBP2 WDFY1 WDR1 WDR18 WDR26 WDR3 WDR37 WDR47 WDR73 WDR77 WDR81 WDR91 WFS1 WIPF1 XPNPEP1 XPO1 XPO7 XRCC5 XRCC6 YIF1A YIF1B YIPF2 YIPF3 YIPF6 ZBED1 ZFHX4 ZFR2 ZHX3 ZMPSTE24 ZNF592 ZNFX1 ZW10 ZYX ZZEF1

Column: JEV2-14-e70181-s002.xlsx-SI_Table_2-Supplemental_Table_2_MFeaST_ranked_EV_Proteins_Plasma_vs_Other; JEV2-14-e70181-s002.xlsx-SI_Table_4-Supplemental_Table_4_MFeaST_ranked_EV_Proteins_Bone_Marrow_vs_Other; JEV2-14-e70181-s002.xlsx-SI_Table_6-Supplemental_Table_6_MFeaST_ranked_EV_Proteins_Trabeculae_vs_Other
Genes (1718): A1BG ABCA6 ABCA8 ABCB6 ABCB7 ABCB8 ABCC4 ABCD1 ABCD2 ABCD3 ABCE1 ABCF2 ABI1 ABI3 ABI3BP ABL2 ACAA1 ACACA ACACB ACAD8 ACAD9 ACADL ACADM ACADS ACAP1 ACAT1 ACBD3 ACLY ACOT1 ACOT4 ACOT9 ACOX1 ACOX3 ACSF2 ACSF3 ACSL1 ACSL3 ACSL4 ACSL5 ACSS3 ACTA1 ACTB ACTG1 ACTN1 ACTN3 ACTN4 ADA ADAM12 ADAM9 ADD1 ADD2 ADH1B ADH5 ADIRF ADPGK ADRM1 AFP AGAP1 AGAP2 AGFG1 AGL AGO3 AGPS AGTRAP AHCY AHSG AHSP AIF1 AIFM1 AIG1 AIMP1 AIMP2 AIP AKAP9 ALDH18A1 ALDH2 ALDH5A1 ALDOA ALDOB ALDOC ALG1 ALG11 ALG13 ALG2 ALG5 ALG9 AMBP AMPD3 AMT ANK1 ANK3 ANKH ANO10 ANO6 ANXA1 ANXA11 ANXA2 ANXA3 ANXA4 ANXA5 ANXA6 ANXA7 AOC3 AP1B1 AP1G1 AP1M1 AP2A1 AP2A2 AP2B1 AP2M1 AP2S1 AP3B1 AP3D1 APEX1 APLP2 APMAP APOA1 APOA2 APOA4 APOB APOBEC3H APOC1 APOC2 APOC3 APOC4 APOD APOE APOF APOH APOL1 APOL2 APOM AQP1 AQR ARAP1 ARCN1 ARF4 ARF5 ARF6 ARHGAP45 ARL14 ARL6IP5 ARL8A ARL8B ARMC2 ARMC8 ARPC2 ARPC3 ARPC4 ARPC5 ARRB1 ARRB2 ARSA ASAH1 ASCC1 ASCC3 ASPH ASPN ASXL1 ATAD2 ATG3 ATG9A ATM ATP5ME ATP5MG ATP5MK ATP5PD ATP5PF ATP5PO ATP6AP2 ATP6V0A1 ATP6V0C ATP6V1D ATP9A ATP9B ATRN ATXN10 AUP1 AZGP1 B3GALT4 BAG2 BANF1 BASP1 BAX BBS4 BCAM BCAP29 BCAP31 BCAS2 BCAT2 BCOR BDH1 BET1 BID BIN2 BLMH BLOC1S1 BLVRB BMP2K BNIP1 BOLA2 BOP1 BPHL BPI BPNT2 BRK1 BRWD1 BST1 BST2 BTAF1 BTD BTNL9 BUD31 BZW1 C19orf33 C1QA C1QB C1QBP C1QC C1R C1RL C1S C2 C2CD5 C4BPA C4BPB C5AR1 C6orf58 CAB39 CALD1 CALR CALU CAMLG CAMP CAND1 CAP1 CAPG CAPZB CASQ1 CASS4 CAV1 CAV2 CBR1 CBR3 CBR4 CCDC7 CCN6 CCNY CCS CCT6A CD101 CD109 CD14 CD151 CD177 CD180 CD2 CD209 CD2AP CD302 CD33 CD36 CD38 CD4 CD40LG CD44 CD47 CD48 CD53 CD55 CD58 CD59 CD5L CD6 CD63 CD68 CD72 CD81 CD82 CD8A CD9 CD93 CD99 CDC37 CDC42 CDH11 CDIPT CDS2 CDV3 CEMIP2 CENPU CEPT1 CERS2 CERS6 CETN2 CFB CFHR1 CFHR2 CFHR3 CFHR4 CHAD CHD5 CHERP CHID1 CHIT1 CHMP5 CHMP6 CHP1 CHPT1 CHUK CIB1 CILP CILP2 CISD1 CISD2 CISD3 CKAP4 CKAP5 CKLF CLCC1 CLCN6 CLCN7 CLGN CLIC1 CLIC2 CLIC4 CLINT1 CLMP CLN6 CLPB CLPP CLYBL CMA1 CMC1 CMC2 CMPK2 CNBP CNDP1 CNDP2 CNMD CNN2 CNP CNPY2 CNPY3 COA3 COASY COMP COMT COPA COPB1 COPB2 COPE COPG1 COPG2 COPS4 COPZ1 COQ3 COQ6 COQ7 COQ8A COQ9 CORO7 COTL1 COX17 COX20 COX5A COX5B COX6C COX7B COX7C COX8A CPEB4 CPN2 CPNE1 CPNE2 CPNE3 CPT1A CPT2 CPVL CRIP1 CRIP2 CRK CRKL CRP CRYAB CRYL1 CSE1L CSMD2 CSMD3 CSNK2B CSPG4 CSRP1 CTCFL CTSA CTSG CUL3 CUTA CWC25 CXCR2 CYB5A CYB5B CYCS CYP21A2 DAB2 DAD1 DBNL DCAF8 DCAKD DCD DCDC1 DCN DCP1A DCTN1 DCTN2 DCTN4 DCUN1D1 DCXR DDAH1 DDAH2 DDI2 DDOST DDX1 DDX17 DDX3X DDX46 DDX50 DDX6 DECR1 DEFA1 DERA DERL1 DGAT1 DGKZ DHCR7 DHRS1 DHRS4 DHRS7 DHRSX DHX15 DHX9 DKC1 DLD DLG1 DMD DNAJC19 DNM1L DNM2 DNPEP DNPH1 DOCK2 DOCK6 DOCK7 DOCK8 DPM1 DPM3 DPP4 DPP7 DTD1 DTX3L DUT DYSF E2F7 EAPP EBNA1BP2 EBP ECE1 ECH1 ECI1 ECI2 ECM1 ECPAS EDC4 EDIL3 EDRF1 EEA1 EEF1A1 EEF1B2 EEF1D EEF1G EEF2 EFEMP1 EFHD2 EGF EGFR EHD1 EHD2 EHD3 EHD4 EI24 EIF3A EIF3B EIF3D EIF3G EIF3H EIF3I EIF3K EIF3M ELAVL1 ELMO1 ELMO2 EMB EMC1 EMC10 EMC2 EMC3 EMC4 EMC6 EMC7 EMC8 EMP1 EMP3 ENPP1 ENPP4 EPB41 EPB42 EPHB4 EPS15 ERAP1 ERAP2 ERBIN ERMAP ERMP1 ERO1A ERP29 ERP44 ERVMER34-1 ESYT1 ESYT2 ETFA ETFB ETHE1 EVI2B EVPL EXOC1 EXOC2 EXOC4 EXOC5 F11R F13A1 F13B FAAH FABP4 FABP5 FADS2 FAF2 FAHD1 FAM3C FARP1 FAS FAT1 FAT2 FBLN1 FBN1 FBXO40 FBXO7 FCAR FCGBP FCHO2 FCN1 FCN2 FCN3 FERMT3 FES FETUB FGL1 FGL2 FGR FHL1 FIS1 FKBP2 FKBP3 FKBP8 FLII FLNA FLNB FLNC FLOT1 FLOT2 FMC1 FMNL1 FMNL3 FMO3 FMOD FN1 FN3K FNIP1 FOLR2 FOS FSCN1 FSIP2 FSTL1 FXR1 FYB1 G3BP1 G3BP2 G6PC3 G6PD GAA GALK1 GANAB GAR1 GATD3 GATM GBF1 GCDH GCN1 GDE1 GFM1 GFPT1 GGH GGT5 GHDC GHITM GID8 GIT2 GLIPR2 GLOD4 GLRX5 GMFG GMIP GMPPA GMPPB GNA11 GNA13 GNAI1 GNAI2 GNAI3 GNAQ GNAZ GNB1 GNL1 GNS GOLM2 GOSR1 GOSR2 GP1BA GP1BB GP9 GPAA1 GPAM GPAT3 GPC4 GPC6 GPD1L GPD2 GPNMB GPSM3 GPT GPX1 GPX3 GPX4 GPX8 GRB2 GREM1 GRHPR GRM6 GRN GRSF1 GSDMD GSTK1 GSTM2 GSTO1 GSTP1 GSX1 GTPBP4 GYS1 H1-10 H2BC12L HABP2 HACD2 HACD3 HACL2 HADHA HADHB HAGH HBB HBD HBM HCCS HCK HCLS1 HDGF HDHD3 HDHD5 HEBP1 HEBP2 HEG1 HELZ2 HEMGN HEXA HEXB HFE HGFAC HIBCH HINT1 HINT2 HIP1 HK1 HK3 HLA-DMA HLA-DPA1 HLA-DPB1 HLA-DRB3 HLA-DRB4 HLA-DRB5 HLA-F HM13 HMGB1 HMGB2 HMGB3 HMGCL HMGN2 HMOX1 HMOX2 HMX3 HNMT HNRNPC HNRNPD HNRNPF HNRNPK HNRNPL HNRNPM HNRNPU HOOK2 HPRT1 HRG HSD17B10 HSDL2 HSPA9 HSPB1 HSPB6 HTRA1 HTRA2 HTT HUWE1 HVCN1 HYDIN HYOU1 ICAM1 ICAM2 ICAM3 ICMT IDH3A IDH3B IDH3G IFI30 IFIT2 IGF1 IGF2 IGF2R IGFBP2 IGFBP3 IGK IGLL1 IGLL5 IGSF1 IGSF6 IKBIP IKBKG IL16 ILF3 ILK INF2 INHBE INTS10 IPO5 IPO7 IRAG2 IRGQ ISCA2 ISCU ISLR ISOC2 IST1 ITIH1 ITIH2 ITIH3 ITIH4 ITIH6 ITPR1 ITPR2 IVD JAGN1 JAK1 JCHAIN KANK2 KCNB2 KCNH4 KCNK9 KDSR KHK KHSRP KIF23 KIF4A KIF5B KIFAP3 KLC1 KLKB1 KMT2C KNG1 KPNB1 KRT84 KRT85 KRT86 KTN1 KYAT3 LACTB LAIR1 LAMA4 LAMA5 LAMB1 LAMB2 LAMC1 LAMP1 LAMP2 LAS1L LASP1 LAT2 LBP LBR LCAT LCK LCN2 LCP2 LDHA LDHB LDHD LEP LEPR LETM1 LGMN LIMD1 LIMS1 LIN7C LMAN1 LMAN2 LMF1 LMF2 LMNA LMNB1 LMOD2 LPA LPIN2 LPP LRBA LRCH4 LRIT1 LRMDA LRP1 LSM4 LSM5 LSP1 LST1 LTBP1 LTC4S LUM LXN LY75 LYN LYRM7 LYVE1 MAGT1 MANF MAP1S MAP2 MAP4 MARCO MASP1 MAST4 MATK MATN3 MATN4 MATR3 MAVS MBL2 MBNL1 MBOAT7 MBP MCAM MCAT MCCC1 MCCC2 MCEE MCFD2 MCM3 MCM4 MCM5 MCM6 MCM7 MCU MECR MEGF9 MEIOC MESD MEST MFAP2 MFAP4 MFAP5 MFGE8 MFN2 MGAT1 MGAT2 MGP MGST1 MGST2 MGST3 MICOS13 MICU2 MIF MIPEP MLEC MMAB MMP25 MMP8 MMP9 MMRN1 MNDA MOGS MPC1 MPC2 MPEG1 MPL MPV17 MPZL1 MRC1 MRC2 MRM1 MRPL58 MRS2 MSH2 MSH3 MT-ATP6 MT-ATP8 MT-CO1 MT-CO2 MT-CO3 MT-CYB MTCH2 MTCL2 MTDH MTMR3 MTPN MTX1 MTX2 MUCL1 MVP MX1 MX2 MXRA7 MXRA8 MYADM MYCT1 MYDGF MYG1 MYH1 MYH10 MYH11 MYH13 MYH14 MYH2 MYH7 MYH9 MYL1 MYL3 MYL4 MYL6 MYL9 MYO1A MYO1B MYO1C MYO1D MYO1F MYO1G MYO1H MYO3A MYO6 MYO9A MYO9B MYOCD MYOF MZB1 NAA40 NAGK NAMPT NBAS NCAM1 NCAM2 NCEH1 NCKAP1 NCLN NCOA2 NDRG1 NEK9 NENF NEO1 NEXN NFS1 NFU1 NFXL1 NHP2 NIBAN1 NID1 NID2 NIPA1 NIT2 NLRX1 NME1 NME2 NNMT NOMO1 NONO NOP56 NOS3 NPC2 NPHP3 NPM1 NPTN NRBP1 NRP1 NSDHL NSF NTPCR NUBP2 NUCB1 NUCB2 NUMA1 NUMB NUP37 NUTF2 OAT OBSCN ODR4 OIT3 OLA1 OLFM4 OLR1 OMD OPA1 OPA3 OPTN OR1D4 OR2A5 ORM1 OS9 OSBP OST4 OSTC OSTF1 OTC OTOF OXSM OXSR1 P2RX4 P2RY8 P4HA1 P4HB PA2G4 PABPC1 PABPC4 PADI2 PADI4 PAF1 PAFAH1B1 PAK2 PALB2 PALM PALM2AKAP2 PARD3B PARK7 PARP1 PARP4 PARP9 PARPBP PARVB PATJ PCBP1 PCBP2 PCBP3 PCCA PCCB PCM1 PCNA PDCD4 PDCD6 PDE12 PDIA3 PDIA4 PDIA5 PDIA6 PDK3 PDP1 PDPR PDS5A PDXK PEA15 PEAR1 PEBP1 PECAM1 PECR PEF1 PELP1 PEMT PEPD PER2 PEX3 PFDN1 PFDN2 PFDN4 PFDN6 PGAM1 PGAM5 PGK1 PGM1 PGM3 PGS1 PHB1 PHB2 PHF5A PHF6 PHGDH PHRF1 PI16 PIGH PIGK PIGQ PIGR PIGS PIGT PIMREG PISD PLAUR PLCD1 PLD2 PLD3 PLEC PLEK PLIN1 PLIN3 PLIN4 PLOD1 PLOD2 PLOD3 PLP2 PLPP1 PLPP3 PLRG1 PLS1 PLTP PML PMPCB PNKD PNPT1 PODXL POLR2L PON1 PON2 POSTN PPBP PPIA PPIB PPID PPIF PPIG PPM1F PPOX PPP1CA PPP1R12A PPP1R3A PPP2R1A PPT1 PRAF2 PRAM1 PRDM1 PRDX1 PRDX2 PRDX3 PRDX4 PRDX5 PRDX6 PREB PRELP PREP PREX1 PRG2 PRG3 PRG4 PRKDC PRLR PROC PROS1 PROZ PRPF19 PRPS1 PRSS2 PRSS3 PRTN3 PSMD1 PSMD2 PSMD3 PSMD4 PSMD5 PSMD6 PSMD7 PSMD9 PSME1 PSME2 PTBP1 PTCD3 PTGDS PTGES2 PTGFRN PTH2 PTK2B PTK7 PTMA PTPA PTPRA PTPRC PTPRF PTPRJ PTX3 PUF60 PURA PURB PVR PWP1 PYCR2 PYGB PYGL PYGM PYURF PZP QDPR QPCTL QSOX1 RAB10 RAB13 RAB14 RAB18 RAB1A RAB1B RAB21 RAB23 RAB2A RAB31 RAB32 RAB34 RAB35 RAB3D RAB5A RAB5B RAB5C RAB6A RAB7A RAB8A RAB8B RAB9A RABL3 RAC1 RAC2 RACK1 RAD50 RALA RALB RALY RAN RAP1A RAP1B RAP2B RASA2 RASA3 RBBP6 RBM25 RBM39 RBM43 RBM8A RCC2 RCN1 RCN2 RCN3 RDH11 RDH5 REEP5 RELL1 RELN RER1 RETN RFC5 RFT1 RFTN1 RGCC RGS11 RGS19 RHAG RHCE RHD RHOA RHOB RHOC RHOG RHOT1 RHOT2 RIDA RMDN3 RNASE3 RNF32 RNF5 RNPS1 RO60 ROCK1 ROCK2 RP2 RPGRIP1L RPL14 RPN1 RPN2 RPRD2 RRAGD RRAS RRAS2 RRBP1 RRP15 RSU1 RTCB RTN3 RTN4 RTRAF RUFY1 RUSC1 RUSC2 RYR3 S100A6 S100B S100P S1PR4 SAA1 SAA2 SAA4 SACM1L SAMM50 SAP18 SAR1A SAR1B SBF1 SBSN SCFD1 SCN2A SCO1 SCO2 SCP2 SCPEP1 SCRIB SDC2 SDF2 SDHA SDHB SEC13 SEC62 SEC63 SELENOO SELENOP SELENOT SELL SERPINA1 SERPINA10 SERPINA3 SERPINF1 SERPINF2 SET SF3A1 SF3A2 SF3A3 SF3B1 SF3B2 SF3B3 SF3B4 SF3B5 SFPQ SFXN1 SFXN2 SFXN3 SGCD SGPL1 SGTA SHBG SIDT2 SIRPA SKP1 SLC1A4 SLC24A1 SLC25A10 SLC25A37 SLC25A6 SLC26A3 SLC30A1 SLC30A7 SLC30A9 SLC33A1 SLC44A1 SLC44A2 SLC46A1 SLC66A2 SLIRP SLIT3 SLK SLMAP SLPI SMC1A SMC2 SMC3 SMC4 SMCO3 SMIM1 SMOC1 SMOC2 SND1 SNRPD1 SNRPD2 SNRPD3 SNTB1 SNTB2 SNX12 SNX18 SNX2 SNX3 SNX5 SNX6 SNX9 SOAT1 SORBS3 SP1 SP100 SP9 SPAG1 SPAG9 SPART SPCS1 SPCS2 SPCS3 SPNS1 SPON1 SPRY4 SPTA1 SPTBN1 SQOR SRC SRGN SRP14 SRP68 SRP72 SRPK1 SRPK2 SRPRA SRPRB SRRM1 SRRM2 SRSF1 SRSF2 SRSF3 SRSF6 SRSF7 SRSF9 SSPN STAB1 STAG3 STAT1 STAT3 STBD1 STIM1 STING1 STIP1 STK10 STMN1 STMP1 STOM STRAP STT3A STT3B STX10 STX11 STX12 STX16 STX18 STX3 STX4 STX5 STX6 STX7 STX8 SULT1A1 SUMF2 SUMO2 SUMO3 SUN2 SUOX SUPT20H SURF1 SURF4 SUSD2 SVIP SYK SYMPK SYNC SYNE1 SYNE2 SYPL1 SYVN1 TACC1 TACO1 TAF3 TAOK2 TAOK3 TAP1 TAP2 TAPBP TAPT1 TBCA TBL2 TBL3 TBXAS1 TDRD7 TEAD4 TECR TET1 TEX2 TFAM TFG TFRC TGM2 THBS4 THEM6 THRB THY1 TIGD6 TIMD4 TIMM10 TIMM13 TIMM44 TIMM50 TIMM9 TIMP1 TKFC TKT TLN1 TLN2 TLR2 TLR3 TLX2 TMBIM1 TMC6 TMC8 TMCC2 TMCO1 TMED1 TMED2 TMED3 TMED4 TMED5 TMED7 TMED9 TMF1 TMOD1 TMOD3 TMUB1 TMX1 TMX2 TMX3 TMX4 TNPO1 TNS2 TNS3 TNXB TOM1 TOMM20 TOMM22 TOMM40 TOP1 TOR1A TOR2A TOR4A TPBG TPD52L2 TPM1 TPM2 TPM3 TPM4 TPP1 TPP2 TPPP3 TPT1 TRA2B TRABD TRAF7 TRAM1 TRAP1 TRARG1 TRIM28 TRIM4 TRIM5 TRIOBP TRIP10 TRIP12 TRPV2 TRRAP TSC1 TSFM TSN TSNAX TSPAN2 TSPO TSR3 TUBGCP5 TUBGCP6 TUFM TUT7 TWF2 TXNIP TXNL1 TXNRD2 TYRP1 U2AF2 UACA UAP1 UBA1 UBA7 UBE2O UBL4A UBR4 UBTF UBXN4 UFL1 UFM1 UGDH UQCC2 UQCR10 UQCR11 UQCRB UQCRC1 UQCRC2 UQCRH UQCRQ USE1 USO1 USP18 USP9X UTP18 UTP4 VAC14 VAMP2 VAMP3 VAMP7 VAMP8 VAPA VAPB VASN VASP VAT1 VAV1 VBP1 VCAM1 VCAN VCL VDAC1 VDAC2 VDAC3 VENTX VMP1 VNN2 VPS11 VPS35 VPS45 VSIG4 VSIR VSTM1 VSX2 VTA1 VTI1A VTI1B VWA8 VWC2 VWF WAS WASF2 WASF3 WBP2 WDFY1 WDR1 WDR18 WDR26 WDR3 WDR37 WDR47 WDR73 WDR77 WDR81 WDR91 WFS1 WIPF1 XPNPEP1 XPO1 XPO7 XRCC5 XRCC6 YIF1A YIF1B YIPF2 YIPF3 YIPF6 ZBED1 ZFHX4 ZFR2 ZHX3 ZMPSTE24 ZNF592 ZNFX1 ZW10 ZYX ZZEF1
